Paper: PMC8605573
Source: Rummagene, which extracts columns of genes from supplementary tables. Genes are given as human symbols even where the study used another organism, and not in the table's order.

Column: 12974_2021_Article_2297.nxml--Genes
Caption: As previously described [52], **1**  Mouse primer sequences used in qRT-PCR reactionsβActinGAPDHHPRT1IL-6CCL2TNFIL1βEP2Iba1GFAPCD11bS100B
Genes (7): CCL2, GAPDH, GFAP, HPRT1, IL6, S100B, TNF
